Paper: PMC9128261
Gene lists read by software from the paper's tables and supplementary files (Rummagene). Names were converted to human gene symbols, whatever the organism studied; row order is not kept.

Column: 12885_2022_9673_MOESM1_ESM.docx-1-Gene
Caption: model genes in tissue sections from patients with HNSCC who had been treated with PD-**1**  Additional file 1
Genes (7): AP2M1, CATSPER1, HSP90B1, LAT, RAB32, SMYD3, SOCS1

Column: 12885_2022_9673_MOESM1_ESM.docx-2-gene; 12885_2022_Article_9673.nxml--ENSG_ID; 12885_2022_Article_9673.nxml--Symbol
Caption: model genes in tissue sections from patients with HNSCC who had been treated with PD-**1**  Additional file 1
Genes (8): AP2M1, CATSPER1, HSP90B1, KIT, LAT, RAB32, SMYD3, SOCS1
